Source: Rummagene, which extracts columns of genes from supplementary tables. Genes are given as human symbols even where the study used another organism, and not in the table's order.

Genes (2134): CBLN3, FOXL2, ZNF419, RGS20, MT1M, ST6GALNAC1, RANBP9, KLHL23, SLC44A4, NET1, LRIG2, IQSEC2, ANXA8L1, PLEKHA5, ACTG2, FAM156B, ZNF254, PRMT3, DECR2, SERF2, RABEPK, NPIPB7, S1PR4, MBOAT7, ING3, AFF4, MEIS2, PPIL4, COL4A5, MSL3, ANO8, OSGIN2, KLK14, PA2G4, NLK, UBR3, HYAL4, ZNF630, PTPN23, ZNF746, PDE7A, KIF20B, GMCL1, ZMIZ2, NBEAL1, UBE2V1, TRIP10, KDM5D, TNFAIP2, NAB2, SPINT1, ZDHHC6, HYAL3, TRAK2, ZNF682, FBXO27, ACER3, CREB5, NT5M, ZNF143, TNNC1, NEDD9, CHCHD2, OSCAR, GPRASP3, TULP4, SLC39A5, ZMYM3, LDLRAP1, IL33R, ARHGAP45, PPM1N, HDAC8, CWF19L2, NACA2, GSTT2, ZNF85, HCLS1, PAPLN, KLK7, PPIH, LDOC1, ZBED5, ZNF468, KDELR3, KIF1C, WTIP, KLHL25, SETDB1, UMODL1, UTRN, KIF3C, IRX2, GSN, KANK2, TOR2A, RTEL1, H2AC14, TNFRSF10A, PPRC1, MYO6, ZSCAN29, SLC29A3, NOD2, H2BC18, PECR, NRCAM, NKX1-2, ZNF564, LGALS9C, ELF3, ALS2CL, STAT2, SYT2, ZNF134, PTGFRN, KIF16B, RBMS3, PREPL, LCE1D, POLR3GL, INPPL1, STRADA, RMND5A, GLUD2, SUN2, AKR7A3, NAP1L5, EIF4G3, CCL4, ZNF420, IRAK4, SGMS2, DLC1, KLK11, SH2D3A, PGP, TMEM9B, GPR108, BTN3A2, SPNS3, MRGPRX4, ST7L, AQP9, RARRES1, PGRMC1, ATL2, CKAP2L, RINL, GGTLC2, TSPYL5, VPS26B, ZNF649, CKS2, MAP1LC3B, MLF2, TMEFF1, SLC35A5, FOXP1, S100A12, PKN2, ZNF480, ZNF841, YTHDF3, POLK, GLIPR1, ATP5MGL, FBRSL1, SP7, NAAA, PNMA8A, OSBPL2, SUMO3, EIF5AL1, TXNDC5, MAFK, GGA2, FBLN2, QTRT2, ANP32E, DYNC2H1, OSBPL8, POLE4, PTK2, TLR6, MMP3, VEGFA, HERC6, GPX8, SH3GLB1, CDKL3, CDHR2, HIPK2, SIRPB1, SLC30A7, TOB2, STK38L, P2RX3, SEC23IP, WNT7B, PCDHGB4, STAT5A, TDRD9, EFNB2, MYH9, KLK13, ZNF675, WWC2, ZNF45, ATP2C2, KRT8, DLAT, ARID3A, PLCH2, TMED3, RAMP3, LRRC8E, LRATD2, CASP9, NUCB2, SIGIRR, BDKRB2, LDHC, ZBED4, SCAMP3, KLK6, PDCD1LG2, KIF2C, IL10RB, SNAPC4, APOL4, ESAM, SLC25A23, ZNF407, RCOR3, CPEB4, TSPAN17, APCDD1L, ABCA3, RAB2A, PGRMC2, SLC22A8, GJD3, PSG1, HLA-G, KLF4, NUDT11, RPS4Y2, CNN2, NSUN6, ZBTB7C, GOLGA6L9, ZNF479, GNAI3, AZIN1, NPIPB3, SEPTIN8, PRICKLE1, CSRNP2, FSTL3, EXOSC8, NCOA3, KRTAP4-7, SERPINB2, PCYOX1L, GALNT6, S100A14, GBP6, TRIM36, SRI, ZNF300, PYCR3, COL4A6, CDK5R2, ZBED8L, HNRNPD, DCUN1D3, CYP4F3, TM2D3, SP9, MYL5, PTK7, SPRR3, CTSS, NDFIP2, SLC16A3, CDK16, RAC3, TP53INP2, CREG2, PTGES3, SLC15A3, TRIM56, SMAD2, H2BC26, MYO9B, KRTAP2-4, DUSP5, HKDC1, INPP5D, SOX2, CALHM6, BCL2, HAS2, ZNF90, PRTFDC1, DENND2B, MALL, ENTPD3, VAPB, RIPOR3, CAVIN1, DUSP7, ZNF684, PRKCZ, XKR9, SPRR1B, EMILIN2, SLC4A3, RNF149, GFRA3, ZYG11B, JDP2, NSD2, KDELR2, ENOX2, ZNF26, TSPAN31, CAP2, ITGAV, RNF112, DDTL, KLHL34, PARP9, WFDC2, MX1, MT1H, ADGRD2, LCE3D, ITGB6, MTMR3, PLA2G2F, LCE2B, CRIP2, HLA-E, CNOT6L, SMARCA4, RIMBP2, IQSEC3, PCSK7, KRTAP5-5, PARP14, WIPI1, PSG3, SLC27A2, MLLT10, LMAN2, MICALL1, SNRPF, KLF17, LAMC2, ZNF626, ZNF57, TMEM63B, NEK6, TMED7-TICAM2, FRMD4B, PCDHA7, IGSF9B, LRFN3, SLC49A3, VPS13D, EML4, ZNF432, ZNF441, RRM2B, LTBR, WDR20, RASD2, TAF6L, CPT1C, NKIRAS2, RAB40AL, RPS6KB2, NCR1, CDC25C, TMTC2, CLDN4, PABPC3, ZNF528, DHRS13, MCTP2, ITPKC, ZNF567, EEF1D, ZNF624, LEPROTL1, UGT1A8, PLA2G7, NDRG3, UBQLN2, NECAP2, ANKRD13D, NUP58, PLA2G4C, ZNF502, S100A7A, DYNLL2, FBXL16, PSG9, HNRNPA3, CCL16, CDK13, GJB2, ZC3H12C, LTB4R2, IER5, NME4, FRS3, ZNF397, KLK12, RBM23, GRK4, SCLY, YEATS4, JADE1, HS3ST3B1, LAMP2, SPRR2D, ANKRD36, TCF15, NEK9, BTBD6, CHST6, ZNF548, ZNF880, ID2, CTAGE4, YTHDC2, ARID1B, KRT6C, FOSL2, PTOV1, ZFP82, MYL2, ARK2C, FBXW7, ANXA3, AP3M2, ZNF607, ARPC5L, ESRP2, RBMXL1, TUBG2, STX4, SLC7A6, ETS2, EPB41L4B, GRIPAP1, PRDX4, KCTD21, GADD45B, PRPS2, VPS33B, HNRNPUL1, GPC4, HAPLN3, MAML2, ELAC2, PCBD2, MFSD6L, UMOD, LTBP3, CCNE2, KRTAP6-2, SSH1, ZBTB8A, H2AC15, SLIT3, XIAP, GRK6, IGFBP4, RNF138, PLEKHH3, UCP2, DIPK1B, CNPY4, LMAN1L, SPTAN1, TUBA1B, CDYL2, SCN4B, THRAP3, CALML3, DSC3, H2AC21, TMEM167B, PRRG2, ZNF226, MNX1, GSK3B, S1PR3, CYP2S1, SNRNP40, GRPEL2, ZNF263, TJAP1, SEC24B, SLC25A11, KRAS, MAPK6, FZD2, METTL6, TPST2, MYO7A, GALNS, ARMCX6, TUBA1C, KCNK6, CST5, HIPK1, SLC46A3, ZNF490, KRT23, MT2A, FKBP14, KIF22, PIK3CB, ZNF763, EIF1AY, VAV1, CELF6, SOCS3, NEK4, PPAN-P2RY11, GNG8, PPP1R14B, MEF2D, ZNF415, IQGAP3, SCAND3, GPC2, MAP3K9, FBXO44, MECP2, PHETA2, CXCL2, CUL2, TNS4, KLC2, RAB5C, PPWD1, RSPH1, PLA2G4E, IMPDH2, SRGAP2, TBL1Y, MMP9, SPRY3, CHD8, EPS8L2, CYP4F2, RBM6, TATDN3, ARFGEF2, NUDT4, REEP5, E2F5, YIPF6, AGTPBP1, HSD17B14, DGKZ, KRTAP5-4, ZNF585B, P2RY11, HLA-DQB1, DNASE1L2, CST6, LIMK2, OGDHL, CPS1, HIPK3, NFKBIE, GLI3, TMBIM1, SPSB4, DYRK1B, VGLL3, B3GNT8, MAP3K13, SNRPB2, NFKBIB, GAS2L2, SLC25A42, H4C12, PRRG4, ZRANB3, RTN4, TEF, PMS2, PCBP2, ZNF629, RDH10, PLXNB2, PCGF1, ARL4D, NPIPB15, TNIK, ZNF845, PRSS8, SKIL, PLSCR4, CALM2, OAZ3, FAM193B, MACROH2A2, RBP7, FZD8, ZSCAN16, ARHGEF3, SF3A2, H4C13, PTGR2, RHOF, KRTAP10-3, WASL, LPP, DHRS4L2, H3C6, VPS4B, ATP2B3, PRKACB, RNPEP, FCHO2, JMJD1C, NFKB2, NGEF, HDAC9, GJB5, STOML1, OXT, TIA1, SERPINB6, OASL, ZNF410, MX2, TSPYL4, WDFY3, ANKRD12, TNFAIP3, TPD52L1, ZNF805, MYADML2, NPM3, TRAP1, MAP3K11, CCNT2, ARL3, REL, ICAM5, H2BC13, GPAM, CPAMD8, PLXNA4, PREX1, DPP9, ZC3H18, APOBEC3G, CTDSPL, SLC36A4, PPP2R2D, SLC22A5, CYP2B6, MTMR9, TCTN3, ABLIM3, JAG2, HIC2, IFI27L2, CXCL8, CHD4, GJB4, SOS1, ZNF786, RAP2C, HOXC6, PCSK5, WDR5, RAB5B, NAPB, WIPI2, PIK3R3, GBP2, KLHL29, TRIM66, ATAD3B, ADCK5, RUNDC3A, DNAH9, PIM2, DBF4B, ZNF671, IFIT5, SPOCD1, PLEKHA8, GOLGA8A, HSPB6, MXRA5, CSMD3, CYP2U1, TNFRSF21, ZNF138, AHNAK2, HMGB2, CELSR3, KIF20A, AKR1B15, ZNF669, HSD17B11, SYNGR4, TNNC2, OLFML2A, KLF6, GPX3, DHX57, OAS3, THAP9, CBX3, RNF145, PSMD10, CLTB, RNASE1, MAP1LC3A, CTSH, MYO5C, NAA16, PCDHGA8, ZNF614, CTSZ, ME3, ZNF581, S100A6, HCFC2, BHLHE41, DNAJB9, ARHGAP11B, CBR4, REXO4, TCIRG1, EIF4A1, RERE, ZNF337, PACSIN2, EVL, TSPAN3, RAD54L2, WWP1, PRDX3, SF3B3, KRTAP10-6, H3C4, SEMA7A, SCN2B, PNPLA4, CEACAM3, KRTAP10-8, HMGN3, ZNF714, RFC1, ZNF569, VAT1, HSD17B2, PLEKHM3, YWHAZ, IVD, SGK3, PABPC1L, COL4A1, NRDC, KRT16, MAL, RAB33A, LCE1E, S100A8, FBLL1, HERC4, ZNF426, ITGA6, ZHX2, PPIL3, KCTD13, SLC35A4, CDK11A, CASP2, CBLB, SPRR2B, NSD3, AARS2, AKR1C4, AP4M1, GOLPH3L, IL13RA2, TMEM185B, ARL13B, CREM, ZNF418, LYPLA2, TNFSF13, ZFAND2A, TRAF6, ZNF737, ADGRF4, ZNF721, LCE3E, H1-5, VDAC3, SYTL4, FUCA2, ROCK2, PPP1R14C, HOXA4, EIF4E3, ZMYM2, MAP2K6, ZNF790, PPP2CB, RBL1, ZNF304, TOM1L1, MAPK9, KRT9, H2AC8, KRT34, HOOK2, SERPINA3, PLCB4, TBCB, HOMER3, MAPKAPK5, TCHHL1, KLF5, RAB3A, GNB2, ADAT1, LCE3C, HMX3, SETDB2, HMX2, CSTB, PCDHGA7, SEPTIN7, TM2D2, PPP1R3G, SLC39A6, KRTAP4-8, GJB6, FAM86B1, WRN, ASPHD1, GRHL2, RSRC1, EHD4, KLF3, FAAH2, MAFG, ZNF773, SPRED3, ATP5MC2, WFDC3, ZNF530, WFDC5, IL6ST, KLHL20, CAV3, CALM3, MYBL2, RHOBTB3, SLC43A2, TNIP3, ZNF516, HYAL2, TNS3, PANK4, PRRT4, FCGRT, TP53BP2, ZNF771, PRAMEF7, RNF115, OXSM, WSB2, MYMK, AGO4, ZNF836, SLC1A5, RNF34, BCL2L2, DUOX2, ANKRD46, PTBP2, FGFR4, PNKD, SLTM, SMAP2, LRRC45, PRB2, DHX36, PLXNA2, ZNF579, H2AC12, KLC3, PSG2, NME2, NUTM2G, ZBTB43, SLC35E2B, ATG4D, EDAR, ZNF583, UBE2S, CREB3L2, ACAT1, MFNG, SLC12A6, MICAL2, GPAT2, SLC41A2, CETN3, IFI44L, ZNF766, ST6GALNAC6, KLF7, TMC6, EMP2, IL1R2, GABARAPL2, ZNF74, MTHFD2, PHLDA3, CHST3, NDRG4, C1GALT1C1, TCEANC, KLHL33, KCNT1, IL17RE, NIPAL1, PRKAB2, ARHGEF2, PTPN21, ZNF276, NPAS2, ARSJ, STX3, SFXN4, EEIG2, MAFF, KIF1B, PRDM2, VAV3, ARMCX3, HSDL1, TSPAN1, REEP6, CXCL5, USP48, KRT5, LCE1C, PGAM4, TPTE, KRTAP19-8, KRT37, VCY, DDX43, GLB1L2, DSC2, ZNF416, VAMP8, SERINC5, KRT17, UBE3A, SLC27A4, RUFY3, CORO1B, KRTAP10-9, ZNF442, TBC1D3B, ZFP42, CCL5, H1-4, NR2F6, FILIP1L, GSTA4, FLYWCH2, KIR3DL2, ZNF83, MAP6D1, TGFB1I1, SNX32, MRGPRE, SENP5, GLCCI1, ZNF701, DHX38, CDH3, EBPL, SLC35E4, SPRY4, STARD13, MIB2, GOLM1, BCL7B, ZNF443, ARHGEF17, UQCRC1, ZNF619, PLCXD2, GAB2, RXRG, EIF1B, COL7A1, PIM3, DOCK4, BMAL2, FAM53C, TCEAL5, RAB40B, WEE1, PIK3R2, AQP6, RAB43, CDH5, ZMYM6, DRC9, LRP1, ETV3, RUMY4, KPNA5, DHRS11, FOSB, SVIL, HK1, H4C5, HES6, DIAPH2, KLK4, CASP5, H4C2, LRRC26, B3GALT6, PRPF19, PXMP2, CYP3A7, SACK1H, SPRR2G, DHFR2, ZNF670, NAT2, PYDC1, TM9SF3, CORO7, CNOT6, TEK, CEACAM7, ZDHHC20, KRTAP13-4, KREMEN2, SEMA6C, MCM8, YY1, ZNF429, TTC8, RBM4B, LANCL3, ICAM4, PDIA4, LMO7, CLEC4G, ZNF77, SORL1, PLAU, GOLGA8F, PCCB, PLEKHM1, NAA11, H3C8, KBTBD8, GMIP, TRIM38, GPC6, ACADSB, STX2, EHHADH, DMTN, B3GNT7, TIGD1, URGCP, SIX5, RABGAP1, TMC7, ZFY, GPRC5D, DNAJC2, RDX, KIF21B, EML3, PLA2G4D, SLC27A3, HADH, CCL3L3, BRWD3, ARF6, PHF7, STAM2, CCL24, RELB, STRADB, TRIM7, CREB1, TAOK2, CRYGS, ADGRG3, TRA2B, ZNF334, COL8A2, CHN2, MAN2B1, PLEKHA7, FANK1, SECISBP2L, CYP27B1, USP15, ZNF765, MAN2B2, HNRNPH3, SESN3, TAGLN3, ASAP3, ANXA6, USP43, KRTAP3-3, NIPAL4, HLA-F, PLA2G4F, PAMR1, ZNF470, PFKFB3, TLN1, MBOAT2, XKRX, PTCH2, DHX35, QKI, CLEC4M, LUC7L3, DMPK, HBG1, H2AC7, BUB1B, GAS2L3, ACAP3, KBTBD7, RASAL2, ADAP2, MCF2L, LAMP3, LZTR1, ZNF778, RNASE7, FEM1B, ZSCAN1, ECT2, RRP1B, SAR1B, SHC4, ZNF136, ARPC1B, CLK4, NLRP3, TXNIP, HSDL2, SIRPG, HNRNPDL, CCNE1, KRT15, TOR1AIP2, RC3H2, TRIM46, NEK11, RNF24, SPRR2E, SOCS5, STAG3, UBE2Z, FLNC, MT1B, TFEB, DOCK9, NDST2, THRB, USP6, FOXQ1, GSDMB, H2AC20, SAMD12, SREBF2, SAT2, NEK2, LRCH3, RAE1, KRTAP4-12, PTPRF, ATP7B, FAM117B, N4BP1, HSPA1B, FUS, SLC2A5, PTTG2, STRN3, SLC6A9, ATAD3C, ZNF551, ZNF79, TMEM151B, DCUN1D4, SMAD3, OBSL1, SOD3, TNFRSF10B, ADAMTS17, SLC2A8, KLHL11, OPTN, ZNF738, CBX8, PPIAL4A, BEX4, CLDN15, S100A9, SUV39H2, WNK4, EXOSC9, BTG2, DHRS4, PLCG1, AURKB, JUND, NBPF3, ZNF225, TUBGCP5, XPO7, TRIM28, TCEAL9, S100P, TIAL1, SLC16A9, DRC11, CEP250, CSNK2A2, SIRT5, GUK1, ISOC2, TSPAN6, HACD4, ANK3, PABPC4, CARD9, TRIM68, DENND5A, CHST8, H4C9, TRPV4, USP7, HLA-C, DDX60L, TCEAL6, CCNL2, SLAMF9, KCND3, ITSN1, CEACAM6, SLC7A2, MAGIX, PRMT6, RAD51C, DAPK2, SIAH2, KRTAP19-5, PLAAT4, TCF7L1, WDR90, TMEM14C, MKNK1, CROT, PCSK6, NECTIN4, CCNB2, EDEM2, MRGPRX3, ARAP3, P3H2, OR10G9, TFDP3, SPTBN5, PACSIN3, TRAF2, UBC, ALPG, RPRD2, ZNF700, SPNS2, ZNF497, TNNI3, DYTN, EXT2, KRTAP4-11, ATP6V0A4, TGFBI, AQP8, RNF38, KCNS3, CEBPD, SFT2D2, ZNF747, H2AC17, SPDYE2, PSCA, KATNB1, GEN1, DHX58, ARHGEF11, FBXW10, LCE3A, ZNF227, KRT83, RHOD, FAR2, PLXNB3, TMEM145, ERLIN2, VWA5A, MPP1, KRT33A, FAM111B, LCE1B, KIF4A, PSIP1, TIGD7, LPAR3, FOXO4, CUL5, HMG20B, DPYSL4, SMNDC1, KRTAP4-1, CCNQ, FADS2, ZSCAN5C, WNT7A, CYBRD1, SOCS7, VARS2, ZNF430, H2AC25, ZNF695, TBC1D22A, CARD14, STS, ARF4, YPEL3, DTNA, IFITM3, ZNF681, GALNT14, ANP32D, PAPOLG, H2BC17, ZBTB32, ADGRG2, COL5A3, SLC25A40, HES2, ELK4, SPAG9, SMAD7, TRIM6, SART3, KRTAP6-3, VPS37C, CSNK1D, SPRED2, EPHB6, CHCHD6, TBX3, ANXA2, HNRNPR, TMPRSS11F, CSNK1E, SNRK, RUBCN, ZYX, TMEM50B, SMAD5, FBXL17, MIA2, PDLIM7, FTHL17, ZNF606, SAMD9L, CYB5R2, RAD54L, GGTLC1, IRX3, HOXC4, B9D2, ZNF333, CHRNB3, ACOT7, RASL10A, DEPDC7, YIPF2, CEMIP2, PHGDH, TRIM27, RFXANK, SYDE2, ZNF296, ANO6, RTL6, MRGPRF, RETREG3, DDX50, TFCP2L1, TSPYL1, ANP32B, GCA, RDH5, ARID4B, ICAM2, SRGAP3, ZBTB46, BRPF3, REEP3, ZNF91, ZNF616, SHD, IFIT3, ZNF782, YAP1, DTNBP1, SETD1B, LRRFIP2, ZNF677, ZNF257, UPF1, PRB4, ADGRL2, ZNF799, SERPINB7, KRTAP5-2, PARP3, TAGLN2, IFNK, DCUN1D5, GALNT7, SKIC2, HRH2, ARSD, TOR1B, DEPDC1B, GMEB2, B4GALT4, ELF1, WBP11, ZNF813, STRC, SUCLG1, ZNF223, PLK4, ZNF844, ZDHHC8, PPP1R16B, DOCK5, ZNF777, GNA13, CAPN5, PDLIM4, PPP1R3E, TINAGL1, DNAI3, CXCL3, ITGB7, HYCC2, NUDT16L1, ZNF417, TMEM106C, CASS4, MXI1, MMP10, MED13L, HDAC7, FRMD6, GPBP1L1, C1S, SPEN, H2AC16, PBXIP1, KLK5, LCE2A, FBXL4, HYOU1, SLC9A4, NMI, ASAP2, MYO1F, SHISA8, RAB36, LCE2D, H3C10, CIAO3, KDM5C, CAMK2G, ZNF273, ZNF610, ACTL9, NHSL1, GUCY1B1, SULT1A4, MT1E, CLCN5, NFKBIZ, SP4, KCNQ3, PLAAT3, NTM, CSGALNACT2, GGT6, CDK2, VAMP5, STX1A, OS9, HERC5, KRT78, TMPRSS7, PCDHGC3, ZNF740, CLOCK, TEAD3, ID3, ZNF93, HMOX2, H3C7, ZBTB44, DCLRE1B, LRCH4, RTL8B, CDKN2D, PSG5, AKIRIN2, U2AF2, ARHGEF9, PPA2, TRIP12, SATB2, RNF6, TAPBPL, BMPR1A, B3GNT9, PLP2, GSTM3, ZNF37A, KRT86, SERF1B, SNX9, PDIA5, ZNF282, ATXN7L2, GABARAPL1, CCNB1, GDF5, ATP6V0E2, TMBIM4, ETNK2, ULK4, HOXB4, OCRL, ITGBL1, KRTAP19-7, FAM161B, DNAAF10, PIAS3, BET1L, DRD2, ZBTB39, ZSCAN22, ZNF600, PPL, HSPA8, HBZ, H2AZ1, CYP27C1, COX7A2, FKBP7, PRICKLE4, C5, SLC25A6, MORF4L2, SLC7A8, TCTN2, SNED1, SMN2, ORAI3, TBC1D3G, CSGALNACT1, SCARF2, SORT1, BAZ2B, TESK1, PDK3, HMGN2, ZSCAN21, RPL26L1, CDK9, ECHDC2, GRHL3, PHKG2, RPL10L, H1-3, SCAMP4, KRTAP12-2, CTSV, TRO, S100A5, E2F6, PRLHR, LRG1, RAB3D, RASGRP4, NFIC, ZBTB4, TCOF1, SNX25, YPEL5, UBE2B, PCGF3, TST, RDH14, TRIB1, H2BC21, THRA, RNF181, SEMA4G, MDGA1, ZNF730, H4C4, SNX19, SOX6, NMNAT3, STXBP5L, VRK2, MAFB, PDIA6, PDLIM5, ZNF230, AFAP1L2, DOP1B, PLOD3, ARL8B, DENND5B, SNRNP27, SEMA3D, UACA, MICALL2, COL27A1, TLN2, ZNF525, RIPK2, KCNAB2, HNRNPA1L2, ZNF391, CHST5, ZNF627, ILF3, IFITM2, PLCD4, HUS1B, SLC2A3, DIS3L2, NOS3, MAP3K8, SYNE2, HES4, HOXA7, SF1, ZNF33A, ZNF486, ZBTB7A, BMPR2, MGST2, SNX15, MAP9, SERPINB10, PPP2R1B, ARHGEF5, NRAS, F8A2, UNC5B, KLF16, ACAT2, TRIM23, TAF15, LCE3B, PTPRH, HOXC13, PFKFB4, KEAP1, ZNF549, CGNL1, SLC25A13, MYL9, LRRC37B, TOM1L2, ZMYM4, TBC1D3F, PCDHGA2, LCE2C, PPP2R5E, H3-4, DUSP16, MIB1, ACP6, PTPN2, ZNF728, ZNF23, ZNF562, SLC25A22, ZCCHC10, HAGH, IFIT2, USP47, GPX4, PACS2, CPNE8, PSG8, TSC22D4, KRT19, CYP27A1, LAPTM4B, USP6NL, PRICKLE2, TUBB6, VNN2, KIDINS220, TCERG1, FNBP1L, RIT2, HES5, H2BC9, SEPTIN11, IFIH1, KRTAP21-1, E2F4, HSPB8, DNAJB14, CHST14, RAB3B, VILL, FZD5, RFLNB, ZNF354A, TUBGCP3, PSMD7, PLEKHF1, PKP3, ZNF823, TRAF4, RALY, ENTPD7, KLK8, ALDH3B2, HERC3, TMEM54, TACSTD2, SLC41A3, MIF, TRIM3, ZSWIM6, CYTH2, DNAJA4, THBS2, GAK, TM7SF2, TLE1, SIRT7, ITM2C, SH3BGRL, PHF2, HELQ, EPN3, SPRR2F, ZNF808, ITGA2, FARP2, COL23A1, ZNF99, TBC1D9B, JAG1, UNC119B, CAPN8, TXNRD3, OSMR, PTPRJ, ID4, NR1D2, ALDH7A1, TMEM184C, PAQR4, POLE3, ZRANB1, BIRC3, VANGL2, SLC30A3, OBSCN, SLC6A3, THAP8, SLC44A3, ZNF81, AGO3, DSC1, TRIM14, RAPH1, OCLN, ZNF460, ZNF180, TAX1BP1, INA, NT5DC3, UBE3C, SAMD4B, MR1, HINT2, TIMM23B, ZNF185, TNK2, MNS1, GPRASP2, TRAF3, RSRC2, ESYT3, SYNM, MAPK14, DSG4, PLOD1, ENTPD4, ZNF383, P2RY6, RPGR, SMPDL3B, MAST3, RAB25, H3C11, RBP1, HSD17B8, TCF7, NMUR1, CBX5, ZNF717, H4C11, FBXO6, STIP1, ZKSCAN4, HNRNPCL1, PCOLCE2, PILRB, SMG7, IFI27L1, THUMPD3, SERPINB3, ZNF331, RNPEPL1, UBE2D3, ZNF71, ABHD3, ALG10B, SAA4, DGUOK, ECHDC3, NBPF15, VWCE, TMPRSS4, RAP2B, NDN, CSRP2, ZNF568, BRPF1, ERI3, CALB2, RAB2B, TRAK1, MOS, LAMA3, H2AC19, LAMB2, FBXO46, FOXE3, FNDC3B, FMNL2, VSIG10L, LRRC8B, SH3BGRL3, PAXIP1, TSPAN9, ASXL2, GLB1L3, TMCC3, SULF2, SETD1A, AGBL3, CFHR3, SRPK3, SFXN2, KCNK9, LYPD5, USP51, ITGA7, LCE5A, EFEMP2, PLEKHB2, EIF4A3, RALA, ATP5MC3, GPRC5C, AKR1C3, ZNF324B, ZNF235, USP38, DPYSL3, SEC24D, ACOX3, ZNF613, PCGF6, ZNF791, CGN, ZNF493, NFKBIA, H2BC12, TRIM17, CECR2, TRIM5, ARF3, LRP4, MT1X, USP35, DUSP4, EGFL7, DHRS2, VSX1, FOXL1, SH3PXD2B, ARL6, MPZL3, NTNG1, CDC42EP4, CLCN7, KLHDC8B, MAP1B, CDCA7L, ARMCX5, IRF7, RFX3, PSMD11, UBE2W, OAZ2, KDSR, CPEB3, HEXIM2, FAM86B2, NFIX, STEAP3, ZFAND2B, TGM6, IFI6, GMPR2, ANKRD52, DCLRE1C, NEMP2, DHX8, PTPRK, TJP2, THNSL2, PRPS1L1, ARL4A, GPR68, ABHD17B, ZNF492, ZNF224, KIF23, IL24, ERO1B, SLC4A2, FMNL3, ZNF814, SPRR2A, CHML, RABGGTB, SLC9A2, FRAT2, PEAR1, ITGB5, ZNF587, ZNF559, ZNF776, THBS4, SLC13A5, LHPP, LCLAT1, FUBP3, PALM, TTLL5, SERPINB4, NIPAL2, ZNF768, BARD1, CUL4A, ODF2L, TCEAL8, PRPSAP2, PDK2, NCCRP1, MAPK7, SERGEF, PLA2G5, TXNL1, NBEAL2, ZNF222, PHKB, HLA-DRB1, ETS1, SOS2, GSDMD, ATP1A4, MAP7D3, CHPT1, FKBP9, GCDH, ECHS1, CLCN2, STMN3, PTPN9, SNX14, NANOS3, H4C15, ZNF623, TTF2, ZNF558, ZNRF3, ARL5C, ZNF84, RELA, VEZF1, SYT8, PHF8, IRF2BP2, TTYH3, HSD17B10, RNF44, ARHGAP27, SMPDL3A, ZNF461, CLTRN, RBM12B, RASGEF1B, MICAL3, RABGEF1, SCRN3, EIF3CL, CASP3, ABHD14B, HPGD, FERMT3, GSTM4, STXBP2, SYTL2, CLIP4, OCEL1, EFNA4, ZNF732, TCEA3, PIP5KL1, NPC1L1, TAOK3, PLEKHG3, ZNF563, STON2, CLIC5, TBPL1, IGFL3, RPS4Y1, ZNF7, CBR3, NCOR2, DDAH2, TSPAN33, SGPP2, ABCG4, APOBEC3F, H2BC11, GSTT2B, LRIG3, ZNF92, SIKE1, HEBP2, FOXD2, SLFN12, AP4S1, SAFB2, EPC2, PPIL2, CEBPG, SNRNP200, PER3, ANXA9, SERINC3, RDH16, ZBTB7B, CTSD, SLC35B3, PLAGL2, ACACB, ZNF274, USP28, ZMIZ1, H3C12
Column: pcbi.1004256.s023.xlsx-r_0_6-Gene2

Genes (1189): HSBP1L1, TNFAIP3, SLC7A8, P4HTM, EPN3, PER2, ASAP3, PCNX1, GPD1L, VGLL3, THBS2, CD14, ELOVL4, LIF, PSIP1, CENPH, PTPRU, CLMN, EMP1, CXCL10, SLIT2, RCOR2, PADI2, ABLIM3, PLAAT3, TARS3, KLHDC7B, AMPD3, MAFB, CDSN, CDCA8, KRT7, SLC44A2, IFIT1, PPARD, MEOX1, CDC20, A2ML1, KRT19, PELI3, MCAM, MAOA, CALML5, LMO7, BST2, THSD1, GRAMD1C, CLDN17, ADRA1B, AREG, PAOX, EBP, GABRP, PIM1, COL4A6, TPST1, FXYD5, GPR37L1, HID1, SH2B2, SPNS2, DOCK5, FICD, SOCS3, ZBED3, WNT7A, P2RY2, CD274, PLPP2, TRIML2, NAALADL2, MT1M, ZP4, GDPD3, SCNN1A, TMEM107, SERPINB7, LY6D, FERMT2, C1orf74, ITPKC, MFSD6L, SLC7A5, SLC3A2, SPSB1, TUBB3, ID1, MARCKSL1, TFCP2L1, RHCG, ANXA9, MSMO1, SAA2, PLAUR, KRT31, LMNB2, PCYOX1L, CRYBG2, VAV3, DNAJB9, CEACAM6, TACSTD2, MESP1, ADAMTS6, ADAMTSL4, WFDC12, CCNB2, KCNMA1, CBS, FA2H, SPANXN5, TLR3, PSG5, BNIPL, RARRES1, TMEM158, OBSL1, NUSAP1, TTYH1, RAB25, GINS1, SYTL2, PSG8, TMEM117, LGALSL, RTN4RL1, EPHX2, NLRP10, FOSL1, PLA2G7, SERPINB9, CRYL1, JMJD7-PLA2G4B, ETS1, HCAR3, RASL11B, H4C13, ANO8, GPNMB, SAMD9, CEP55, SERPINB10, H1-1, SLC8A1, BNIP3L, BBC3, EDN1, GLUL, MGARP, GSTA4, H2AC19, CLMP, SLC6A9, LAYN, ART4, IFIT3, WFDC5, NECTIN4, CDCA2, BRCA1, KLK6, C2CD2L, SLC39A2, MMP9, PTGS2, AFAP1L1, PLAAT5, SAMD12, KCNN4, PRKCA, PRICKLE4, CASTOR1, KRT23, KLK5, IFIT2, CISH, GRPEL2, FBXO32, IGFBP3, IFT38, LSR, IL6, ADAM19, CTNNAL1, CEBPA, NEURL1B, FZD2, ODC1, ARID3B, NOXA1, SNAI2, DNAJC3, GRB10, RSRP1, GALT, PSG1, AQP3, CRABP2, CA12, OSBP2, AURKB, OR7C2, PPP1R3C, VAX2, CASZ1, UBE2C, ATOSA, ABCD1, BICDL2, HMGCS1, TM7SF2, TYMS, DST, RNF208, SLC25A23, PDGFA, ADAM8, MICALL2, CCNB1, ADORA2B, BUB1B, CCL20, NSG1, COL13A1, PTPRE, TOM1, CAST, CXCL16, SH3TC1, PRB2, GCHFR, TMT1A, FKBP5, CEACAM7, MAL2, IRF6, VSIG10, MCM2, PSG3, STX19, DEFB103A, SALL4, TNC, CAND1, SCN4B, LIMCH1, SERPINB2, FASN, ID3, NFKB2, IRAG1, KIFC1, CALB1, TMEM63C, TIMELESS, G0S2, LIPH, TNNI2, CYB5R1, PCDHGA8, ANKRD35, AKAP12, GUCY1A1, NCCRP1, IL4I1, RAB42, DNAJC6, TTC8, HSD17B2, FSIP1, HES5, TPD52, CREB5, IGFL1, NR4A3, KREMEN2, ANTXR2, DEPDC1B, JDP2, H1-5, RRAD, NLRP3, MX2, H2BC13, GULP1, CAMK2N1, TMEM184A, TMEM131L, DLG1, NRP2, TSC22D3, PBK, TRPC6, SLC44A3, MAPRE2, PLEKHA7, TMEM201, PTGS1, NCEH1, LMO2, TRAF1, CGN, SPTLC3, COL5A2, GRB7, MYB, PTGES, SNPH, TNS4, TRIP13, CLDN4, S1PR5, NFE2, KRT80, GMNN, HMMR, KITLG, HOXA7, IL20, TCP11L1, H2AC7, CCNA2, CENPM, VASN, MRGPRX3, TEDC2, S100A8, CLIP4, PLEKHH3, FOXA1, SH3KBP1, DENND2D, PHGDH, MACC1, MANSC1, FAM241A, LIMS2, H2BC12, PAQR7, KCNS1, EREG, TRIB3, DHRS3, CIT, ZNF185, FADS2, EPB41L5, ALDH1A3, COL12A1, LRRC8C, DCUN1D3, ACSS2, TNNC2, ADGRF1, SCD, RAB3IP, KIF15, TMEM121, SYNGR1, MISP, SATB1, BTG1, SFRP1, KLK8, IL36RN, HBEGF, MCM7, PSCA, TRIM22, IL7R, SPRR2F, MYRFL, KCNG1, PLAC1, TEF, VEGFC, ZNF469, SCNN1D, ADAMTS4, EMP2, PARD6B, STEAP4, CLDN7, IL17RE, TMEM79, MT1E, CTSC, ABTB2, COL7A1, MUC16, RASA3, NANOS1, TMPRSS11B, PCDH7, B3GALT4, CXCL2, NFKB1, CDC45, THEM6, MSH6, NGEF, LRRC20, FAT2, PLCD1, INPP5D, NFIL3, ADAMTS14, DSC2, SCEL, CLU, CDCA7, AUTS2, RADX, PLAAT4, LANCL3, FUT7, PDCD4, IVNS1ABP, DGAT2, BHLHE41, HSPB8, SPRR1A, EDN2, SOD3, ARHGEF10L, ADRB2, CTSV, PPL, UCN2, HSH2D, RBP7, ATP6V0E2, ASPRV1, RFX2, ERBB3, CHIC2, PLBD1, TNFRSF10C, DLG3, NCAPG, GINS2, FHIP1A, EFNA1, MYBL1, COBL, FBXW10B, TJP3, LGALS7, TCOF1, LARGE2, TNRC6C, IVL, SOCS1, PKIB, MUC1, SCG5, SAMD4A, KRT16, MAP2, LIPE, SCD5, PHACTR3, NDRG1, QPRT, WDR35, H2BC21, CDCA3, LMCD1, LRCH4, PIGZ, KRT13, MPP1, NT5M, C6orf132, SEMA3A, KLK13, ZDHHC21, ABCA12, SERPINB13, GSAP, BSPRY, VILL, TMEM187, SLC43A2, PLEKHN1, TRIM2, ID2, COL4A1, IFFO2, PHLDA2, FBP1, ACVR1C, TMPRSS11F, APH1B, MALL, STAR, CXCL6, NCOA7, OSMR, KPNA7, KLK7, CRCT1, PROM2, EPB41L1, HMOX1, CYB5R2, NOXO1, CSPG4, PSAT1, S100A7A, ITGB8, CXCL3, NEBL, RAB17, SOD2, SPRR2E, GGT6, MMP12, EGR1, UNC13D, RTP4, TCHH, PPP1R15A, GOLGA7B, FLRT3, PRDM1, S1PR1, ARHGEF4, C1QTNF1, PSG2, SIGLEC15, IL24, UPK1B, LYLDT1, SLC27A2, ZNF837, CXCL14, HS3ST2, B3GNT3, NCF2, NNMT, PLEKHA6, CHST2, CBX6, CCDC80, TCHHL1, TTC12, CSRP2, PRXL2A, TAGLN, CCDC85B, UCHL1, RTKN2, XBP1, CFLAR, GRHL3, C15orf62, MYC, CHAC1, SERPINE2, SLC2A4RG, SLC27A1, TMC7, LCE3D, CTSH, BIRC3, OSBPL7, CXXC5, TPX2, LYRM9, APLN, KRT34, TXNIP, BDKRB2, SYNPO2L, SEMA7A, HTRA1, GRAMD2B, MAB21L4, NFKBIZ, GDF15, H4C3, H2BC17, DUSP10, THRA, NOTCH3, ZC3H12A, PRSS22, ZNF395, PLEKHG4, RNASE7, KCTD11, RIN1, GSDMA, SPRR2G, CFAP251, TMEM63A, FERMT1, ROBO4, HSPA5, NR2F6, TMC5, CCDC3, E2F2, TMTC4, IL1R2, CTSL, DSCAM, SPC25, KRT78, SMPX, ANKRD22, MINDY1, DLK2, SLC2A12, ATP2C2, VSIR, RHOV, PRSS27, TOM1L2, NAV3, COXFA4L3, DSG3, PBX1, MAFK, GJB4, VNN1, SPRR2D, FOXQ1, CDKN3, TMEM217, BID, SLC36A1, LIG1, LAMA1, ANKRD37, PLEKHA4, LXN, INHBA, ITPRIP, ASB13, KLHDC8B, P2RY6, OSCP1, DKK3, RNF39, CLCF1, WDR45, LRATD1, MAFF, CST6, ANKMY1, MNS1, PCNA, RAB7B, SLAMF7, SPINK5, ATF3, LOX, NRARP, MT1B, S100P, ZDHHC11, HOPX, TMEM139, PLAT, TCF15, SERPINB1, RHPN1, TJP2, SAMD10, RUNX3, SORT1, LYPD5, GLIPR2, METRNL, RAD54L, ZNF165, NGFR, GALK1, CWH43, DOCK4, ROPN1, MT1X, PLA2G4D, DENND2C, MMP10, DTL, TMPRSS4, SYT17, PSRC1, SAMD9L, MVD, RASA1, BIRC5, TMEM200A, DUSP1, MMP15, GBP2, EFR3B, PRR15L, FXYD3, GPRC5A, SPRR3, ZNF750, WFDC2, NIPSNAP1, ARHGEF2, NPEPPS, ROR1, PODXL, PNLIPRP3, KIF2C, DAPP1, IFIH1, HADH, HJURP, IRF7, TM4SF1, RASSF5, IRAK2, GALM, OXTR, NUAK2, ACP5, IGF2, C1orf116, C3, GALNT5, GABRE, FAM161A, PLLP, H2AJ, IL1RN, ZSWIM4, NBEAL2, RMI2, HSPA13, SALL2, SMOX, APOBEC3A, CYB5B, IL20RB, KCNK1, RABEPK, TRAIP, DEPP1, KANK4, CCDC34, KLK12, SERPINB8, PTTG1, SACK1E, IL1B, HPDL, NDRG2, SNCA, NR1D1, MUCL1, PARP9, ABHD4, STRA6, TMPRSS11E, TLR1, KRT33A, ALOX15B, TMCC3, TMPRSS13, DOK7, SEMA3C, PRC1, FILIP1L, APOL2, LLGL2, TMPRSS11D, SLC16A5, PKP1, HMGB2, MXD1, CAMKK1, MT1A, IL33R, C1QTNF6, CSF2, CENPF, CBX7, XK, GAB2, MYO5B, MYCN, PTPRC, BMAL2, MAD2L1, PRRT3, KLK14, SPRR1B, DLL1, CACFD1, STAT5A, FDFT1, CTH, ACKR3, MUTYH, PARP10, ITGB7, CNPY4, FADS1, ORAI3, SERPINA3, BMAL1, TNFSF9, PCDH1, PGM3, CLIC4, HES4, PIF1, TMEM45B, EPHB3, ACP3, PRR7, CXCL1, TUBE1, H2BC5, FGFBP1, SKP2, KRT37, NEIL1, MEIS2, TOP2A, SPRR2A, NFKBIA, IL32, PADI1, PKMYT1, IL13RA2, EFS, S100A7, PNMA8A, NOL4L, EYA1, KIF14, ST6GALNAC2, JAG2, ULBP2, STXBP6, SESN2, CCL3, OLFML2A, TENM2, PANX1, FAM221A, IDI1, HS3ST1, WNT10A, ICAM1, PRSS8, SNN, RND3, CMPK2, RRM1, KLK10, P3H4, CD55, CLIC3, IFNK, KLHDC9, MTHFD2, SGPP2, ITPRID2, H1-0, REEP6, DHRS11, SULT2B1, HCAR2, MROH6, SLC39A8, OCLN, LMNB1, NREP, SPARC, RASD1, KPRP, INSIG1, HAS2, ISG20, GJA5, PRSS23, UNC93B1, ZC4H2, FAM25A, FAM107B, HSPB3, CNFN, KLHL22, LBH, HES2, TPPP, ABCA7, TBC1D3G, CFD, TMEM125, TMEM97, VGLL1, KLK4, GAD1, ECM1, SYNE4, ACAT2, CDC7, CD24, GPR68, MND1, PRIM1, GAST, WNT7B, SLC7A11, DBP, MYO5C, CMTM3, CLTRN, SNCG, SLC37A2, AMIGO2, PI3, ADAMTS1, DHCR7, THBS1, LYST, SPINT1, GLRX, CRB3, IL1A, UNG, CHRNB1, GJB2, HRK, ESM1, FUT3, IL18RAP, MX1, GOLT1A, SLC15A1, CYP4F3, VEGFA, VWF, GPRIN2, COX7A1, RECQL4, LRAT, TGFBI, MCM3, RAB11FIP1, HERPUD1, CLDN1, TROAP, LGR4, ANK3, NUDT6, PER1, P3H2, FAM167A, CD200, MMP3, FHOD3, TEDC1, CRACDL, VTCN1, MFSD6, GSN, RSAD2, SP6, MARCO, ARHGAP25, CCL4, USP18, TMEM80, MAST4, TRERF1, CCDC8, ZNF462, C1orf226, ARHGEF15, UGT2A1, LZTS2, OVOL1, H1-2, PIK3C2B, SLC2A5, DLGAP5, SLC6A14, GPSM2, ABHD8, NCALD, ETS2, GRHL1, CEACAM3, FUT2, H1-3, KDM7A, BMP2, TMEM132A, CERCAM, RAB26, SLC5A1, CAND2, IL23A, AGPAT5, CENPP, ANKS6, DHCR24, ZMIZ2, TMEM86A, CSGALNACT2, SLITRK6, GGTLC2, HSD3B7, SLC25A10, MT1H, NUTM2A, ARHGAP23, ARRDC3, PBXIP1, APCDD1, HNRNPDL, CCL5, PALLD, TGM1, PCYT2, FST, ADA, NDRG4, SLPI, MUC15, S100A4, ARL4C, CEACAM1, EHD3, RIMKLB, NEK6, GBP1, NR1D2, BEX3, LYPD1, SIRPB1, MMP24, PPP2R5B, BAMBI, IL36G, SACK1D, KRT8, GLS, CCDC149, KIAA0513, LCP1, ASNS, AJAP1, HMGCR, RAC3, CKAP2, DRAM1, CYSRT1, H4C4, CDC42BPG, NUPR1, SHF, ELL3, GPT2, ITGA2, GCOM1, C6orf15, CXCL8, VSNL1, SERPINE1, H2AC8, TDRD7, CDC42EP4, ABLIM2, ULBP1, RAB3A, CIART, TCF4, KIF20A, ACSF2, NTSR1, MAL, ARHGAP22, MUC20, CCND1, SLC29A1, NLRX1, SPOCD1, ASIC1, CKAP2L, PID1, TRIM63, TMED7-TICAM2, WNT5A, EMP3, MYLK, CORO1A, RAB15, ELOVL6, TSPAN1, H4C2, TNFAIP2, KRT4, SAPCD1, ASB9, TTK, EEF2K, KIF23, TMEM229B, STC2, CAPN14, MVK, MOB3B, STYK1, CCNA1, SMPDL3B, IQCK, MCM6, MAP3K8, ATP9A, KLK11, ABL2, NRG1, KCNJ15, NCAPD2, KIF13B, EPPK1, ELF3, LRRC73, IKZF2, MMP1, S100A9, IFI44, DEFB4A, SLC1A4, NDC80, TNF, NPM3, AGR2, LEMD1, SBSN, PCSK9, PACSIN1, EPB41L4B, LZTS1, SLC39A14, SPINK6, ERICH5, ADGRF4, SPIRE2, D2HGDH, INSIG2, SPRR2B, C3orf52, ZNF365, CCDC74B, SLCO4A1, ZC3H12C, PNPLA3, SDCBP2, BMP6, LCE3E, SLC7A2, PMAIP1, KRTDAP, EMILIN2, ACSL1, FZD10, PHLDB1, LCN2, CKB, LSS, RGS2, HSPA2, GINS4, DHFR, SH2D5, CDKL5, CDK1, TIMP2, NASP, ANXA11, RELB, EPS8L1, ATP12A, ADIRF
Column: pcbi.1004256.s022.xlsx-super_dynamic-Gene; pcbi.1004256.s022.xlsx-Go_analysis-Gene
Caption: was isolated, and expression profiles were measured using Agilent microarrays [3] (Fig 1A and **S1 Table**)  Gene expression changes during calcium-induced differentiation of human primary keratinocyte stem cells and GO analysis.(XLSX)  Click here for additional data file

Paper: PMC4422705 (part 5 of 7)
